Source: Rummagene, which extracts columns of genes from supplementary tables. Genes are given as human symbols even where the study used another organism, and not in the table's order.

Genes (5): CPA1, IL7R, APOBR, CTRB1, PNLIPRP1
Column: 41467_2025_Article_58972.nxml-Table_1-Protein; 41467_2025_58972_MOESM9_ESM.xlsx-Sheet1-Unnamed_20

Genes (464): MSLN, IL1RAP, LILRA3, TIMM8A, SIGLEC9, HNMT, LILRA2, MYDGF, IL7R, IL6R, EFNB2, CCL17, MMP10, GART, DDX1, MMP1, FAM13A, TGOLN2, PKN3, ADAM23, APEX1, PSIP1, DCTN6, F7, ICAM2, CRTAC1, ANXA5, DRC8, TXNDC15, HLA-A, CRTAM, IFI30, ENTR1, MMP3, EVI2B, AOC1, KHK, FCGR3B, SAT2, VNN2, EDAR, ADA2, TNFRSF11A, SIRT5, CREG1, CASP7, FUT8, CCL23, DHRS4L2, CCL21, CD46, RBP5, BRSK2, CHRM1, CD300LG, MSMB, ATXN3, CCL25, MRPL28, MECR, GIPC2, THTPA, SIGLEC10, LILRB2, KLK14, ARHGEF5, PXN, PTX3, ASPSCR1, MPI, HAVCR2, ACP5, PNLIPRP1, CTRB1, TNFSF10, RNASE10, MAPK13, APOBR, AIF1L, HAVCR1, TCN1, TPBGL, EEF1D, IQGAP2, NPL, STX4, OXT, MIA, RAB44, PRC1, RAB6B, KLK10, GNLY, ATOX1, SIGLEC8, GIPC3, FAM20A, MRPL52, DPP10, TBC1D17, TFRC, NUDT10, MDGA1, TCL1A, BPIFB2, WASF3, SUSD2, PCSK9, TCN2, GPA33, EPPK1, DXO, SHPK, FAM3B, TPK1, CLEC4C, ENPP5, CES3, PROC, NAAA, CPQ, HSDL2, ICA1, CRISP2, NT5E, CCL3, IL17RB, SAXO6, FCER2, CD109, PPIE, LRTM2, PTPRK, CXCL6, UROS, TPT1, INPP5J, MSRA, PDGFRB, GPC5, TPSAB1, ESM1, NMI, C2orf69, TREM2, TMED8, EHD3, CCL8, ICAM1, SCAMP3, LAIR1, LMOD2, ATF2, IL12B, CA4, SELE, DAB2, SNCG, HDDC2, VNN1, FSTL1, VEGFA, PRKAR2A, PRSS2, KLK4, FGL1, SWAP70, SNX5, LPCAT2, CD33, GLB1, ARSA, SCG2, TAB2, FGFBP1, SCRN1, SMS, IL17RA, WASHC3, BCAM, NUDT16, FKBP1B, PTPRB, MICALL2, DCBLD2, ASRGL1, PADI2, MCEE, IFNGR2, SPAG1, TRIM58, SIRPA, RNASET2, CHCHD6, IL1R2, LECT2, BOLA1, MTHFSD, CHGB, MMP12, IL10RA, CALCA, VSTM1, CCL16, MNAT1, OMP, MLN, IL18R1, PIK3AP1, MPRIP, LRRC38, CILP, FSTL3, CTLA4, CHLSN, YES1, CYB5R2, PLAU, LAMA4, AAMDC, CRELD2, FCGR2A, GBP4, S100A3, SCGB1A1, RALY, IGDCC4, SPARCL1, CRYGD, LMOD1, CAPG, CEACAM21, DDX53, COX6B1, FAS, SH3BP1, CD276, OSMR, SERPINA11, PPM1F, FAM171B, TCTN3, ADAMTSL5, TNFRSF10A, TRIM5, LAIR2, LGMN, ENDOU, PVR, PSMD9, PCARE, ERBB3, FLT4, LILRA6, SIRPB1, FMNL1, CD300C, CXCL11, CEACAM1, RNF5, CCL24, ACP6, CYTL1, ARSB, FIS1, PLTP, LRIG1, PSAPL1, FABP9, OBP2B, ADGRB3, LGALS9, CLPS, LBP, SCARF1, MEP1A, CAPS, SERPINB9, SPTBN2, SERPINE2, OTUD6B, PILRA, INSL5, BSND, CHMP1A, C1orf116, GID8, CLEC7A, COL9A1, IL17F, KAZALD1, LELP1, CNTN2, REG3A, CDH4, CD164, CLEC4M, CORO1A, CD244, CASP4, SDCCAG8, CPVL, UMOD, XCL1, BST1, CTBS, SULT1A1, ARB2A, CEP152, EPN1, TGFBI, TNFSF12, TDRKH, TNFRSF10C, OSM, MRI1, CD48, BTN3A2, CD6, RELT, IGSF9, OCLN, CD163, SH3BGRL2, ESAM, FCN1, SERPINB6, NAPRT, VCAN, CD177, IL10RB, ARHGEF10, ERBB4, TLR3, NID2, MAP4K5, MGMT, VIT, GATA3, PAM, CLEC4A, ENO2, PITHD1, GSTT2B, FKBPL, TNFSF14, IL33R, CPA1, SCPEP1, CRYM, CRHBP, CCL4, MAN2B2, CES1, CCL15, EPCAM, CR1, UPB1, ZFYVE19, PTPN1, KIR2DS4, ELAVL4, PVALB, CD40, GOLGA3, SPTLC1, CDK1, GFRAL, PTGR1, TRDMT1, CD300LF, ENPP7, CFHR4, TMPRSS5, KYNU, IDO1, ADA, LY75, CCL14, LCN15, CASP8, LGALS8, NAA80, COCH, F11R, HRC, AMDHD2, SEMA7A, DTX2, EIF4G3, TACC3, STAB2, TIMP3, VSIG2, PECR, FGFBP2, ST3GAL1, LDLRAP1, SHISA5, LPA, ART5, CFHR5, TOR1AIP1, ADAMTS8, THBS2, LILRB1, TREH, AKT2, PPP1R14A, SERPINB8, SMPDL3A, HTRA2, FOXO1, SGSH, ASAH1, VMO1, LILRB5, TNFAIP2, ADGRE2, NT5C3A, VGF, PALM, DOC2B, CCN2, SIGLEC5, SCN2A, IL18, CD101, LRRC25, GM2A, OSCAR, TIMP2, SOWAHA, OPLAH, ECHS1, TIMP4, CDA, ICAM4, SAMD9L, TNFSF13B, WFIKKN2, FCN2, IDUA, AHNAK2, ECHDC3, SMPD1, RTBDN, CA6, KLRD1, FKBP7, HRAS, DKKL1, ADAM22, VAV3, CRISP3, ACE, ASAH2, AP1G2, AGBL2, PSCA, LTA, IMPA1, FGF2, LEFTY2
Column: 41467_2025_58972_MOESM3_ESM.xlsx-Sheet1-Unnamed_6

Genes (61): WFIKKN2, CASP4, FAM171B, TNFAIP2, ENDOU, KLK14, MRPL28, VGF, ERBB4, RAB44, SNX5, PTPN1, HRAS, SEMA7A, PSIP1, AHNAK2, PRC1, ERBB3, CD46, INSL5, EPCAM, COX6B1, MNAT1, CTRB1, FKBPL, BCAM, FAM20A, TIMM8A, LAMA4, SCG2, AP1G2, SMS, ICA1, LPCAT2, PRKAR2A, SDCCAG8, CORO1A, EPN1, EIF4G3, SPTLC1, CILP, DCTN6, LRRC25, SIGLEC9, AKT2, GID8, WASHC3, RALY, FSTL1, IQGAP2, EVI2B, TAB2, KLK10, MRPL52, FOXO1, COL9A1, PLAU, CEP152, PCSK9, AMDHD2, REG3A
Column: 41467_2025_58972_MOESM6_ESM.xlsx-Sheet1-Unnamed_1

Genes (29): SIRPB1, CR1, SHPK, SULT1A1, DKKL1, OBP2B, ANXA5, TNFSF12, APOBR, KLRD1, HRC, OMP, TCN2, PVALB, LDLRAP1, CRYM, IL7R, CTRB1, FAS, CLEC4A, FKBP1B, UMOD, VMO1, SAT2, SIRPA, FGF2, ICAM1, SH3BP1, CLEC7A
Column: 41467_2025_58972_MOESM7_ESM.xlsx-Sheet1-Unnamed_11

Genes (41): EFNB2, SCRN1, DDX53, TNFSF10, RBP5, PTPN1, LPCAT2, CEP152, IQGAP2, ICAM2, RALY, PNLIPRP1, EIF4G3, CPA1, CALCA, PALM, SIGLEC9, PCARE, ICAM4, LGMN, TNFAIP2, ERBB4, FSTL3, PTPRB, MNAT1, RAB44, WASHC3, CORO1A, SDCCAG8, LGALS8, CD300LG, TAB2, MPRIP, TNFRSF10C, SELE, EPCAM, FAM20A, AP1G2, EVI2B, OSM, SPTLC1
Column: 41467_2025_58972_MOESM8_ESM.xlsx-Sheet1-Unnamed_11

Paper: PMC12015297
